Gene lists read by software from the paper's tables and supplementary files (Rummagene). Names were converted to human gene symbols, whatever the organism studied; row order is not kept.

Genes (78): AGAP1 IL2RB AKR1C3 LITAF APOBEC3C PPIL2 GZMB SYTL2 PROM1 JAKMIP2 FYN TTC38 SLAMF7 PTPN22 TPST2 KLRK1 JAKMIP1 LGR6 CST7 OSBPL5 MRPL10 GPR68 GZMA PRSS23 IL12RB1 RAB29 ARL4C CD244 FGFBP2 NCALD CD160 PTPN7 SLC4A4 ARAP2 PTGDS RMDN3 NPC1 IL12RB2 APOBEC3G KLRG1 AGPAT4 PRR5L SAMD3 DLG5 RAB3GAP1 RASSF1 ST8SIA6 ZFYVE28 FAM53B CD300A DTHD1 PDGFD GNGT2 PLEKHG3 CACNA2D2 CD8A MBP GFI1 CEP78 NHERF1 CLIC3 IL18R1 CTSW KLRD1 YPEL1 RNF115 ADGRG5 BNC2 RTL6 GNLY ARK2C STK39 NKG7 ERBB2 ST3GAL4 ADGRG1 NCAM1 ITPRIPL1
Column: 13073_2023_1222_MOESM1_ESM.xlsx-Table_S2-Table_S2_NK_cell-mediated_cytotoxicity_PBMC_module_eQTLs
Caption: the Helsinki Declaration and was approved by the Mount Sinai Institutional Review Board (Study **1**)  Additional file 1: Table S1. Characteristics of the participants who provided nasal samples. Table S2. NK cell-mediated cytotoxicity PBMC module eQTLs. Table S3. Interleukin production PBMC module eQTLs. Table S4. Nasal TCA cycle module eQTLs. Table S5. PBMC asthma genes. Table S6. PBMC NK cell-mediated cytotoxicity module genes. Table S7. PBMC interleukin production module genes. Table S8. Key driver analysis results for the PBMC NK cell-mediated cytotoxicity module. Table S9. Key driver analysis results for the PBMC interleukin production module. Table S10. Nasal asthma genes. Table S11. Nasal Myeloid, Mast cell and Plasma cell fractions. Table S12. Key driver analysis results for the nasal TCA cycle module

Genes (277): ANXA5 LEPROT LY96 SCML4 JAML PLBD1 CAPG GNAI3 FES S100A4 TALDO1 BID IL10RB GALC SNAP23 STAG3 SLC16A5 SIRPB2 CD6 C5orf15 SUMF1 SMARCD3 NAGA ALDH1A2 HFE RGS2 CDA TK2 TRIB2 TNFSF12-TNFSF13 MTHFD2 METTL9 ZMPSTE24 LGALS3 S100A12 KCTD7 TPD52L2 STEAP4 CEBPB HADHA CARD16 APLP2 GLT1D1 LAT2 GPBAR1 ST3GAL6 FLVCR2 CD33 ZNF467 SLC46A2 ADAP2 RAB31 CLEC4D SLC38A1 C5orf63 NCF2 SLC7A7 P4HA1 SLC37A2 FBP1 VDR PRELID1 SPINT1 EVI2A TYMP OSCAR ALDH3B1 SECTM1 LILRB3 MFSD1 PLIN3 FCN1 NACC2 GPAT3 LTA4H PRDX3 CPQ NAAA PAK1 CIAO2A CLEC4A PADI4 TKT MS4A14 UQCRC1 LY86 TMEM150B SUSD1 LGALS1 APOBEC3A RTN1 GYG1 RNF130 PAPSS1 CARD6 CSTA PRR5 RAC1 SULF2 ZNF84 IGSF6 VIM RASGRP1 NOD2 PECAM1 TCN2 CD300LB PGD MICU1 PSTPIP2 NIPSNAP3A FKBP15 ITK GPD2 CARD11 SERPINB1 LILRB2 ITGAM HK3 SLC43A3 CCPG1 CMTM3 GLCE FTL FRAT2 TPM3 TM9SF2 PYGL ME2 CTSZ LACTB CD300E AOAH ST8SIA4 CEACAM4 ATG3 NCF4 PTTG1IP LILRA6 FPR1 SIGLEC9 RBP7 ASGR2 NPTN AQP9 VDAC1 PPT1 PRKAR1A NADK DRAM1 MTMR11 CHP1 MGST2 TMEM50B CD300LF FKBP1A TP53I3 PVR CLEC2D CREG1 NLRC3 MSRB1 FBXL5 HLA-DPA1 LMO2 CD1D TLR1 PLB1 RNF135 LRRC25 FIG4 XRCC4 DUSP3 RASSF4 LYZ HCK NDUFB5 JRK SLC31A2 ARPC5 FUCA1 HAL COMMD9 CTSB SIGLEC7 ADPRH TMEM219 QPCT MAPKAPK3 MCEMP1 TNFSF13 PIK3AP1 ZNF274 CTSH REEP5 LILRA1 ARPC2 ZBTB47 MEFV LGALS9 SCIMP LILRB4 STAC3 FPR2 TMBIM4 TM6SF1 NCF1 SNX10 ASAH1 OAF MILR1 RNF13 CTSA CPVL PVRIG AZI2 NPC2 CD58 ATOSB MXD3 HSPA6 TNFRSF10B CTNNA1 KIAA0513 GNS WSB2 COTL1 BLVRA LTBR CD63 CMTM7 LILRB1 ATP6V0D1 LILRA2 GLIPR2 CYBRD1 LILRA5 CRISPLD2 PSAP FCGR2A TMEM59 IDH1 HLX CHST15 EIF4E2 VMP1 CD14 RRAGD PGAM1 GLUD1 SIGLEC5 WDR41 AIF1 GLB1 RASSF2 TBXAS1 ZSCAN30 NLRP12 ARF4 OAZ2 GDI2 SERPINA1 ZDHHC7 NPL KIAA0930 UBTF PPP4R1 TRAF5 SFXN2 ALOX5 PADI2 SCPEP1 RNPEP CD68 HSBP1 NFAM1 ATM
Column: 13073_2023_1222_MOESM1_ESM.xlsx-Table_S3-Table_S3_Interleukin_production_PBMC_module_eQTLs

Genes (113): ORMDL1 SULT1A4 NSUN4 ALDH9A1 SLC44A3 C9orf40 ZW10 CEACAM6 SCCPDH BECN1 ZNF564 GPN3 TSG101 TSPAN13 SRRD PCDH20 KLHL12 IMMP2L RGS7BP STBD1 LIN7C EXOC2 RPP38 LCLAT1 SSBP2 SULT1A3 EGFR PAPSS1 GPD1L PDHX FAM177B POFUT3 SLC39A8 H4C3 WEE1 EIF2B1 RC3H2 SLC66A3 THEM4 POLR3C COPG2 PIGH EMC7 F2R TIGD1 FUCA2 SARAF TMED7-TICAM2 DYM STT3A TSEN15 WDCP DPH6 PIGC TRIM4 ZNF552 ZNF121 MIMS2 INTS10 PHYH C17orf58 MKRN3 UGDH SRGAP1 HACL1 RNF34 ARMC10 PRH1 SLC71A2 RHCE SOX5 CAVIN2 PDHB STOX2 FICD NOPCHAP1 PSMG1 TMED2 FAM185A EMC4 TDRKH DDX47 HIBADH ASTE1 IMMT LRRTM2 AMACR NUP88 CLDN10 PPCS ANKAR ADO ZNF557 NME6 SDCCAG8 CMAS SLC25A33 PRORP GRSF1 GFOD1 TADA2A GTF3A NOL7 GALK2 PIGN MFF VHL LIN52 RAB6A FOXP1 ZNF791 FDXACB1 PCBP2
Column: 13073_2023_1222_MOESM1_ESM.xlsx-Table_S4-Table_S4_Nasal_TCA_cycle_module_eQTLs

Genes (2326): DCAF10 PLCH2 CRELD2 EME2 ACER3 PYGO2 CGGBP1 ARHGAP4 PRKACA FSAF1 TASOR FAM50A EFR3A MARVELD1 PMVK NGDN UBXN1 LRRC8B VAMP1 SP3 IQGAP1 FLVCR1 CD36 RELA CNBP PAN3 CEP83 RIC8A NOP2 ZNF343 CLK3 YWHAZ TGFBR2 ANXA7 NAIP ROCK1 ZNF518B PRMT1 TLK1 CRTAP LTK CHAF1A PSMB4 P4HA1 TSHZ3 HARBI1 ARL8B MCTP1 SHOC2 FAM111A USP19 WASHC5 RMDN2 NEK6 PDLIM5 HELZ TNFSF14 ACAD10 ZC3H10 CCNI EIF3B ZNF550 KCNMB3 SCYL1 CCL4L2 ZNF148 PRKAG1 RCBTB2 KANSL1L AAMP TRIM26 MTF1 HSD17B7 TTC16 SHFL S1PR3 CREB1 IL21R BICD2 HNRNPLL ARMC5 MRPL52 RABL6 ARB2A SPTBN5 QKI DOK2 ATXN3 DMPK PLA2G12A PLEKHJ1 DND1 SENP7 CYFIP1 STAG1 RIPK1 CNTROB TMEM250 ZNF48 TMEM175 PTAFR FBF1 WDR11 PEX16 ZNF106 PARP15 UBE2D1 GMIP DRAM1 AGFG2 FPGS POLR1H SPECC1 CD2AP ENTPD6 C5AR1 TSPOAP1 GPR155 ICE2 RNF138 PAK1 SLC71A2 SRGAP2B APLP2 INPP5E GNL1 SLC3A2 SPIDR INO80E HADHB DDX41 PPP1R10 AKIRIN2 ACTR3 RAB6A BRI3BP UBQLN1 P2RY11 WASL FOXH1 IL1RN TRAPPC13 CMPK1 GAS7 SEMA4C TSC1 ZFP36L1 CSNK1A1 CBX3 SUV39H1 GNPTG CXCR3 MTMR7 TARS2 ACVR2A NR1H2 HLA-A TRPS1 SGK3 IK C9orf72 EIF4G2 N4BP2 ARFGAP2 TPP1 POMT1 MEI1 RSRC1 OTUD4 TMX1 CUX1 PPAN PRRG4 CERKL DCK BRD3OS MYBBP1A EML3 SNX11 ZSCAN18 GBP5 FAM241A CPSF6 SLC39A13 PPP2R2B GNGT2 AGPAT5 NUDT22 DDX54 RANBP9 STK25 ST8SIA4 TBL1XR1 DDRGK1 ATP6V0A1 SESN3 GZMA TUT1 WDR55 TSEN54 MAGEE1 SPTLC1 CCM2 KDM7A LRRC58 PYGL THOP1 CCDC142 STK11 ATAD2B E2F4 KLHDC4 ZBED11 KCTD10 FAM120A ASPH FRMD4B ABHD17A NCEH1 CIAO3 HDAC2 CHIC2 COMMD4 RWDD4 DDX60L CD81 RPS6KC1 SLC36A4 THAP7 PPP4R3A VPS13C USP12 CDK19 PTCH1 CC2D1B MBTPS2 FNIP2 GTPBP1 B9D2 KTN1 HGS SLC9A9 ALG13 CNIH1 EIF2B4 USF1 TAB2 AFF2 LATS1 SDCBP NXT2 STX2 WDR7 TLE1 MPEG1 MEF2A NEK7 ESYT2 HIRIP3 RBMS2 APBB1IP SLC25A35 APOBEC3F PCNX1 RNF25 XPO1 MOB1A ATG7 C6orf136 SLC16A7 CEP85L NOB1 RASGRP4 GXYLT1 PRKAB1 ZCCHC7 NNT CCDC137 ATP5ME ZNF654 ABHD13 CIAPIN1 ZNF324 CMKLR1 SLC25A46 RFWD3 TLR4 ZNF606 OSTM1 MIB2 TSLIG3B BRAF SLC66A3 TIMM44 TARBP2 CIBAR1 MCM7 TRAP1 RMND5A BTBD1 PPP5C BTF3 LYSMD4 CCDC149 SLMAP GPATCH3 OSGIN2 PAFAH2 LNX1 TRIQK MAP3K13 USP34 SCAMP3 SP1 TAPBPL MED14 ARHGDIA FLT3LG PCGF1 FBXO11 PPP4R2 SPOPL WDR45 NT5DC1 GPR183 TOP1 MUS81 GIGYF1 STRIP1 TAF6L PRKAG2 RAB3D ATRIP MTCH1 INTS8 PAPOLA NCOA6 PSMD3 CHML GPCPD1 TBC1D15 DDX27 PTPRC HP1BP3 ATF7IP RCC1L SLC39A10 SPG7 TLR2 SDCCAG8 OLA1 SERPINB8 CBL AKT1 MSRA ATP6V1A CYB5R4 CCDC88A ZMYM2 YY1 SSBP2 U2SURP PCED1A TIMELESS TRAPPC6A OGFRL1 ARHGAP26 ECHDC1 OGFOD2 XRCC4 CAMSAP2 REEP5 DIABLO TRAPPC2L RNFT1 SGPP1 USE1 B3GNT5 GNG10 ELP5 ERBB2 PLCG1 CNOT8 MTMR6 ATE1 KRAS WAPL LBHD1 ABITRAM NAGLU FBXL17 SON FMR1 PPOX CCNYL1 NSD3 MITF DOCK2 IPO4 YJU2B NFKBIB SMG9 EIF2AK4 ZFAND2B MTPN PYHIN1 EMSY THOC2 SCLT1 DGKZ PPP1CB KLC4 MCM2 TMEM170B SEC24B CCAR2 DYM MAP3K20 HSD17B1 SF3B2 RREB1 STAG2 HGF MTMR10 SLC25A1 SEC24C OTUD6B ITM2B NUP85 RO60 PICK1 PTPN7 ACVR1 TRIM24 IBTK ELOVL5 SETD4 ASXL2 ZNF671 AP5Z1 EPS15 ARHGAP21 RABEP2 IPO7 ZBP1 AIP GDAP2 TLR8 SLC35B2 SLC35H1 HTRA2 NT5C SPTSSA PANK3 HERPUD2 PTCD1 ARMC7 NDUFS7 ZNF652 SNAP47 ADAM9 BCS1L LIMS1 AGFG1 NDUFB11 AFF4 GTF3C1 NRIP1 ERP44 ARSB TMEM53 AUP1 SCARB2 PCP2 UQCC3 LSS GSDMB TLE4 DPP7 CYP1B1 CCDC28B AHNAK MDM2 PRRC1 CTNND1 LMNB2 ZNHIT1 CXXC1 SF3A2 PSTPIP1 SUDS3 UFD1 CYBRD1 TMED7 NADK2 CHKB LIX1L PQBP1 SLAIN2 EVI2A PTGDS RDX GCA ITGB7 DOCK5 VPS36 MATK ZNF75A SPSB3 DMXL1 TMEM245 POGK CD72 SESTD1 CCDC91 SLC35F5 SLC52A2 RCE1 FBXO25 POLD1 HDGFL3 PLAGL1 CDK5RAP3 SULT1A1 U2AF2 AKR1C3 ATRN THAP3 MXD1 RRP9 BNIP3L SGMS2 HIF1AN HACE1 CYSLTR1 DOK1 MCUB LIMK1 BMPR2 HSDL2 ZBED6 ZNF622 CIAO2A TLR7 FAM193B MNDA RPS19BP1 CD6 SLC44A1 RNF31 MRPL49 ACADVL STAG3 ITPR2 NOTCH2 TBP CDC40 OTULINL MLST8 KLHL8 SLC25A45 CLCN5 ZMAT3 ZNF644 DDX39B PRPF6 PHF21A CD7 DBNL PYROXD1 SRPK2 ANXA6 HDHD3 HDGFL2 INPP5A LYPLAL1 MTM1 SYNCRIP FBXO44 TTC19 IGSF8 PDSS2 RNF111 PPRC1 DENND1A SLC35A1 METTL15 ZNF277 TYK2 UBE4A NFAT5 RNPEP HDHD2 RAB5B DTX4 TRIM39 CTSS PIP4P2 ATP6AP2 TLR1 GRK3 LGR6 FOXN3 MARCHF5 STK17B ANKS3 SECISBP2L GPR68 IL17RA PGGT1B SAMTOR XRN2 SKP1 TIA1 GPKOW TLR6 FAM91A1 SIGIRR DLG1 ZBTB49 EXOC5 TMEM167A KLC2 SMPD3 ZBTB34 AZI2 TOP2B CLK2 OGFR DIAPH2 RAB37 TMCC1 EMB STK38L ILF3 GGA3 XRN1 ZNF473 RASAL3 SS18 RABGGTA RAP1GDS1 THAP2 CMTM6 KDSR NFE2L2 ZNF530 MZF1 DDX49 FASTK PES1 CCDC88B GFUS TMC8 PLXNC1 SNTB1 SPPL3 CHD9 CLASRP TNS2 RMDN3 ZACN METTL9 KIF5B JAK2 CREB5 EOLA2 CORO7 ANKRD12 TELO2 SNX30 DHX40 MAP3K12 VNN2 DMXL2 UBASH3B LPGAT1 VPS37B NUDC KPNA3 KIAA0232 LEPROT SEC24A ALKBH2 ENOSF1 PHF20L1 ITGAV PABIR2 PARP10 ARL15 AP1AR PIP4P1 HK2 SH2D2A NVL IRS1 EGLN1 MSH3 CLTC G0S2 QTRT1 CHUK TBCD RELL1 PLEKHG3 DHRS13 ARRDC3 GLOD4 EIF4EBP2 PABPC1 WWC2 EEA1 EPHA1 ACTR1A TGFBI DDX47 TMX4 JMJD8 CDK2AP2 PPT1 KPNA4 GRIPAP1 FBXL20 RSF1 FBXW4 SUCLG2 PKN2 CPNE8 GMPPA RASSF3 PCMTD1 SMCHD1 PREB NAA40 QRICH1 SPRYD3 FEZ2 MAP2K6 ZC3H7B PIGF NISCH PPP3CB TMED5 KHNYN NMUR1 PTPN1 IFT74 EML2 PTPRCAP RAB2A HEMK1 CD93 TCEA1 BACH1 RAB21 MUTYH STK4 FKBP11 PLPBP CNTLN BBIP1 LPCAT2 NETO2 HACL2 DEK PID1 VCAN NELFB TTC33 MDFIC DYNLT3 LYZ IPO11 COMMD7 KRI1 IMPA1 HADHA MEGF9 RFX3 MRPS26 CCNY RAP1A PIK3CA PUF60 PEX14 RAD21 CSDE1 HIBADH DUS1L ALCAM CDK10 SURF1 IL13RA1 SLC35A3 VRK3 SETD7 USP32 RCOR3 AHR TBC1D10C LSM4 TXNDC16 ADGRG5 OXR1 LMO2 SNRNP48 UNC13D NDUFB7 CHM RHOT1 MXD4 AHCYL1 CCDC6 ATG3 ZBTB40 LZIC PPP1R2 LRRFIP2 CUL4B CMTR1 VARS1 PLEKHF2 SENP6 HACD2 FCSK HARS1 ADGRG1 TRIM11 RB1 PPTC7 EWSR1 SARAF ACAP2 PARP2 NUS1 SAV1 CLDN15 PIAS1 TIAM1 NEURL4 MSTO1 NIPSNAP2 TMEM131 TAOK2 F5 DTX3 FRY SSR4 TAF1C PKP4 TMED8 VPS37A EBPL NRDC PRORP TTBK2 PFKL FYTTD1 NIPBL MPDU1 BRD1 PRR29 USP25 TET2 DHX58 CILK1 SURF6 JMJD1C SLC38A10 MYO5A DPH2 IL18RAP TRAF1 DHX38 CIB1 PRPF3 DNPEP HNRNPC MAML3 CTRL RALGDS SPPL2B KPNA1 NHERF1 PRPS2 RAP1GAP2 SPOCK2 LYPLA1 XPOT ZNF740 LTF ASAH1 SNX13 BTN3A1 UPF1 E4F1 ATG5 SSR1 SLC25A42 CLMN PRF1 CALML4 DDX51 C18orf32 MCM5 NOP56 RUNX3 PVRIG POLA1 EXOSC2 SWT1 AP1S2 MAML2 TRAPPC4 GPBP1L1 SIRPB1 CTDSPL2 EDC4 CP STAM2 COQ8B IRF3 LENG1 NCOA2 COPG2 ZNF516 SART1 CTSW SLC9D1 WWP1 FAR2 GBE1 APOL3 SNX3 TSPAN32 PBRM1 EIF1AX RIN2 PLEKHF1 PIK3C2A SLC46A3 AKT2 RASA1 C1QTNF6 DXO KMT2C ESS2 PARP4 RNASEH2C RSAD1 GALNT1 MIB1 VAV1 ZFHX3 SYPL1 POMGNT1 STX4 ATP2A3 ADPRS S100B FASLG IFFO1 SGSM3 TNIP2 SKIC2 PNPLA2 STT3B NELFA FBXW11 SYS1 ATP13A3 ZBTB16 MIGA2 SELL TMEM115 PIKFYVE TRAPPC14 ARHGEF11 LYRM7 HSD17B11 DGCR8 SLC25A40 LMBRD1 ARFRP1 NOC2L ZBTB48 OSBPL8 LPP TIAL1 PELP1 SOS1 DENND1B CPEB2 SPTLC2 PDP1 CHTOP DNAAF9 TMT1A ZFX CERK POLR2J2 MLLT10 FBXL6 ZNF408 C3orf18 LACTB PCYT2 DIMT1 DISC1 UBE2B HIPK1 PDCD6IP TTC38 FAM20B EP300 UBE3A CDC25B CCP110 MAP4K1 CSTF2 DNAJC25-GNG10 CDK11B PEX11B SH3GL1 AARSD1 UBA6 CAPN10 PDK3 TRMT2A CPEB3 OSBPL9 ST3GAL6 MAP4K3 RAB18 ZFPL1 B3GAT2 SULT1B1 TYSND1 UBE2W CD2BP2 SNRNP70 PRR5L REEP3 LRRFIP1 BTN3A3 ARHGEF18 UBE2D3 KAT5 KIF13A IL15 SCAF1 WLS SUPT7L FRS2 CD44 CCDC127 SGMS1 CPM TFEC VMA21 STARD3 INTS5 RAB7A IRF9 TM9SF2 CERS6 CORO7-PAM16 CHP1 ZNF518A CTBS L3MBTL2 C1D PGAM2 B4GALT3 SIRT3 IPO5 KLHDC10 RPUSD1 CD4 PAF1 CHMP1A POLG TNPO2 DHCR24 TMEM259 SUMO2 RPRD1A LTA4H WDR81 ASAP1 PTPN12 PDS5A ZFYVE27 LNPK WDR5 CACNA2D2 GCDH XPR1 TSPYL2 STXBP5 PDRG1 TMEM71 TMEM87B TBC1D10A ETFB BUB1 IRF7 CYBA NDUFS8 SRGAP2C ELP4 CASP8 ANO6 MCU ZNF335 DPH1 SERTAD2 ARIH2 IDH3B MIIP CORO1C HARS2 OTUD5 ZNF280D ZMIZ1 ARID5A KDM1B REST SLC9A6 CARD11 FAM228B SNX10 SUGP2 CD200R1 CR1 ANKRD50 CRY2 CPPED1 ASB1 SGK1 TBX21 LTBP4 HS2ST1 PPP2CB OSBPL11 SKAP2 SNAPC2 TBCB EHD1 TPK1 RNF11 BCAT1 PLBD2 FYB1 TTC17 PCBP1 LIG1 GMPPB SLC38A2 AFF1 RGS3 WAC C11orf21 ARHGAP30 KIFC2 MARCHF1 PTPN11 UBE2K SREK1IP1 GFER C6orf47 ZDHHC2 INSR ITGA4 MARCHF7 C1QA AGO4 KDELR2 MRPS35 B3GAT3 PM20D2 VPS11 CENPT MTG1 DDX39A HPS3 TUBGCP6 ZNF276 EGR1 IPCEF1 RIC1 DAAM1 MBNL2 SLC25A22 MON2 HMOX2 PHLDB2 ABI2 SH3GLB1 BNIP2 RTN4 PTOV1 IREB2 SNX6 FIZ1 POLR2M SLC8A1 CYRIB GOLPH3 NDST1 USP15 ACSL4 APPL1 STEAP4 FBN2 WASF2 FNIP1 STK3 PPP1R37 IRAK1BP1 NIN DPYD HAUS7 ZNF133 GNAQ CCNG2 ARFIP2 RTN1 SUPT5H PTPRJ XAB2 PFAS GOLIM4 CNOT7 FNDC3B VPS72 SPSB2 KATNBL1 CREB3L4 WDR44 ZBTB9 TMEM106B SLC5A6 NR1H3 KHDRBS1 API5 LZTR1 PPAN-P2RY11 TMOD3 ZAP70 CRYBG3 WHR1 ANKZF1 BICDL1 KDM6A MYO1G CDAN1 HECA TMED1 GASK1B RNF214 MSL1 ETFRF1 MOV10 HYCC2 ZGPAT ZBTB17 TMEM134 PPP6C SPDYA TNFRSF25 FAM135A GLIPR1 SLC20A1 IPMK REV3L CENPO ACAP1 SLC43A1 PLXDC2 PLCB1 CBX7 MYO19 SPART GPR162 FTSJ3 GINM1 COQ10A SBNO1 TOE1 MTX1 MPV17 CAPN7 CD164 FGD6 TTC3 RPS6KB2 EIF2B5 GALE RAB31 AZIN1 ABCB8 UBXN2B DIP2A CYRIA TRPM7 FGD4 RYBP IVD EIF4E3 ANTXR2 MFGE8 ANXA5 DNAJC11 CEBPZOS AXIN1 RAB4B EIF3L B3GNT4 HBP1 STX3 ATF1 ZNF232 ARFGAP1 STRN3 ERCC3 FAM13B ACSL6 RNF40 CARMIL2 ERBIN BLOC1S6 PBX3 BCL6 SMYD5 MAP3K2 ZNG1B WASHC2A DOCK7 DPP3 NAA10 UBA7 GPS1 RC3H1 PIGG PHKB ADD3 DPH3 SBF1 BTBD7 POLR1C ZC3H18 DR1 CPNE1 NUDT3 ADAM17 NDRG3 ETV6 LLGL2 MED22 ACSF2 MEMO1 PCCB MRPL38 PPP3CA NEK4 ATP2C1 ZNF446 P4HTM MAPK8 NSUN5 FLAD1 UBXN7 BICRAL BTF3L4 EMILIN2 ZFTA TINF2 FAAP100 RNF141 EGR3 RABGAP1L SLC30A1 AKAP9 CYBB POFUT4 APOOL IL18BP GNAS PLD1 GRAMD1A ADAP2 TRMU RPUSD4 TECPR1 WDFY3 SNAI3 PRKD2 RPRD2 SAMHD1 KLHL5 COP1 MT2A NCOA4 SIRPA ZNRF2 LYST PSD4 VWA8 TBC1D9 STYX MOSMO ITGAL NDUFS1 LIN7C DENND1C HEBP1 C11orf98 SIVA1 YIPF2 PTK2 H3C7 CSNK1G3 PALS1 HYOU1 S1PR5 PGM2L1 GABPA CEMIP2 SPOUT1 DAPK3 TBL1X NIPSNAP3A CPEB4 SPAST C5orf15 CAMK2D RXRB PRR14 LRRC8D CHMP2B ERO1A TWSG1 VAMP4 UBE2S UBE2R2 AGO3 PAPSS1 TWNK RIMOC1 SCAF11 GPX7 TMEM154 ITPRID2 YJU2 OSBPL5 IDS TRIM28 SEMA3C RUVBL2 NLN USP20 RAB11A BAHD1 CCNL2 TAOK1 ATRX OTUD1 MATR3 DARS1 SMPDL3A PHIP CDKL5 OTUB1 GRWD1 CCDC57 SCOC DMAP1 NDUFAF2 SCAMP1 CEP350 TMEM123 RHBDF2 TCF12 MMS22L VPS9D1 UGGT1 BTBD3 SLC31A1 RP2 LBR SNAPC4 GPATCH4 AP4E1 PPIL2 FN3KRP COG5 PCSK7 CCSAP JMJD7-PLA2G4B PNRC1 RGS2 PHF14 AP4B1 ARL5A CSNK1G2 SIRT7 NAB1 STK26 REPS2 RBMS1 TFEB NUBP2 PATL2 TET3 MOGS ZNF768 GALT POLDIP3 LRRK2 PLA2G6 BOLA1 RB1CC1 KIAA1958 VMP1 TBC1D17 TMBIM6 MANBA PELI2 ACTR10 RALGAPA2 RHOT2 VAMP3 ADA FCHO2 TREX2 IQGAP2 SAP30BP HAUS5 RNF215 POLK CREG1 ELMOD3 PAQR3 SHARPIN NPEPPS STXBP3 PIK3R5 MBD1 UBQLN2 PKD2L2 ST6GALNAC6 RPS6KA3 FUT4 APTX LMBR1 NKG7 FNDC3A FDPS SLC5A2 CPSF4 ATP11A RAB14 CHFR EIF2A PIH1D1 PIN1 EDEM3 SEC63 SOS2 MCF2L2 KATNB1 COL6A2 CXCL8 PRMT7 ATG4D PLCL2 CMTM7 IL1RAP MAN1B1 PIGK EVI5 SMURF2 MAP3K5 RPGR E2F3 GSS BROX TBC1D12 PTPN2 TMEM65 PAN2 OPA1 RASSF1 TMEM161A PROM1 RPAP3 PDS5B CAMKK2 GBA2 REX1BD HSH2D ABCF1 HNRNPA1L2 CCNG1 RNF24 SAFB RNF135 IRAK3 NAMPT RHOQ CLN3 APC TJAP1 RNF13 SELENOO ACTR2 RUSF1 SPATA1 MYL5 PTEN STK11IP UBL3 CHPF2 ITFG1 TAF9B TMX3 BRWD3 MICU1 LPCAT4 LPCAT1 LSG1 ALKBH6 TM9SF3 ZFYVE16 ABHD14A-ACY1 IL12RB1 CPED1 SLC4A1AP CIAO1 TTL ELAC2 GZMB PRKAR1A IL6ST CYB561 HIPK3 TNFAIP8 PAXX RUNX1 FER BRMS1 NPRL2 OTUD7B SRP9 NBPF10 HACD4 LEMD2 ARHGAP19 FBXO28 HDAC6 ARFGEF2 ZFC3H1 TSSC4 DHX30 USP9X RAP2C SLC30A7 RIDA TFIP11 MEPCE EFCAB14 ST13 SCYL2 CFAP410 MMAB NABP1 PPP6R1 STAT4 CLEC4D ZNF333 SGF29 PPP6R3 UBE2J1 IARS2 ZEB2 SLC49A4 RBM10 UBE2E3 MIER1 NSL1 HDAC9 AGTPBP1 KLF11 SLITRK4 TCP11L2 SMIM14 SLC12A6 METTL3 PSMC4 PADI2 ARHGEF39 BLOC1S3 TBC1D5 SCRIB ASB6 MOB1B RRAGC INTS14 SLC25A38 PPARGC1B PLEKHA3 NR4A1 ITPR3 RFK SUGT1 KIAA1586 FAR1 SLCO3A1 BABAM1 PTGS2 NAP1L4 KCTD3 RNF220 ZNF280C RALB NCOA1 DST MTA2 CYB561D2 RAB35 MLLT6 SLC24A4 PRPF31 RRAGD LIN37 NF1 SRPRA TGOLN2 NOL6 KDM5C EVI2B VPS52 GPAM SLC35A2 SNRNP40 HOPX EXOC6B RRN3 DPH7 IFNGR1 HLA-F ACIN1 MPP7 KCTD12 FBXO6 TMEM234 ARHGAP45 ESYT1 ERI1 STX11 SDR39U1 NUMB ENDOG AMD1 WRAP73 TMOD2 TSR1 PHF3 CLIP1 GTF3C5 VPS8 TVP23A VEZF1 LNPEP NDUFV1 RAB27A GLCE DDB2 KLF10 NPTN ACD EIF2S3 DPP4 CCDC107 CBFB MFSD12 ZFR NUBP1 FXR1 CD247 DENND4B RAC1 GLYCTK RAPH1 DEF6 UBR5 SYTL3 SIPA1 MED13 SRRT PTBP3 NPL STX5 USF3 UBE2E1 NIBAN1 PTGES3L-AARSD1 ZNF24 RANGAP1 IKBIP TNS3 DENND5A HCLS1 LAMP2 CAB39 STX12 MKLN1 SH3BGRL MAN2A1 RPAP1 C6orf62 LCORL MFAP1 THTPA NME3 LTO1 UROS EXOSC10 CORO1A SLX4 TMUB1 ULK3 AKAP8L SORL1 ELP6 TMC6 FAAP20 CEP295NL ARSA RANGRF OSGEP SNX14 MBOAT2 OXLD1 RANBP3 AKNA TMED9 PCNP ARPC5L PNKP HAPLN3 RNF217 ZMPSTE24 IPO8 NDUFS6 SRD5A1 MIA3 DAXX PCBP2 GPAA1 FDX1 C12orf43 AGAP2 AGPS ATOSA TMEM33 GRK6 PRKCI APOBEC3G MAP2K1 YIF1A P2RX7 MAP2K2 ARHGAP32 SART3 FBXL3 PILRB FCRL6 TCAIM LIN7A PICALM ZBTB41 EPC2 BTBD6 ARFGEF1 STRN SSR3 ERAP1 BATF STAU2 CORO1B USP11 PIGX TXNL1 LIG4 ZNF830 GHDC VPS26A SPRED1 SBF2 CEP170 TNF GPAT4 RBM47 ATF6 EEIG2 AHCYL2 HEXD PGAP3 COASY FSD1L RRM2B MBTD1 DRAM2 GOLM2 EGLN2 KIF22 ARHGEF6 FASTKD4 KIDINS220 NT5C3A EOMES NSMAF KEAP1 GNB4 UGP2 GCNT2 ZNF513 ZNF76 TMEM164 CDC37 TLDC2 TPT1 HINT3 TSNAX PRR14L ADA2 MTDH MYD88 UBN2 TNFRSF14 MCRS1 SNAPC1 ANAPC2 CUEDC2 MALT1 GPN3 SMG5 KIF21B ATP2B1 TAB3 SFR1 SCRN3 UBE2E2 ATP11C SEL1L LMF2 FTSJ1 OSBPL1A TMEM165 ROCK2 TMEM260 SOCS5 SUN2 PKN1 WDR54 SH2D3A R3HDM1 NLRC3 DDX24 ZMYM4 HOOK3 ANKMY1 VILL IDE JAZF1 FADD EXOC7 PPP3R1 CLEC5A FCHSD1 MEN1 PBDC1 ABCD3 ABCB10 DMAC2L GCLC TRMT61A BOP1 LMBR1L ZNF467 TIMP2 NSMF PRR5 PPIP5K2 LMBRD2 MYADM ABI3 MIGA1 ENTR1 TRMT1 RNF38 SLC39A7 RBM19 GLRX2 BAG4 TAX1BP1 MFSD1 MRPL2 ZNF79 BST1 TRAM1 BORCS6 ARHGAP18 GDI1 NAT9 ACOX1 FANCA CTU2 C1orf35 LRRC8C GSK3B ADGRE2 LRP1 CDKAL1 CSNK1G1 UBR3 DPY19L1 RAB4A RETREG1 DCAF8 AIDA PCGF5 IGFLR1 WRAP53 SIPA1L1 MLLT11 MICU2 CAPZA2 MPZL1 ZFAND6 ERF SFT2D2 SUZ12 FAF1 BRD9 IST1 CDC42EP3 ZFP1 NOL12 CRLF3 ATL3 SMARCD2 CD163 IAH1 LAMA5 DHPS SYTL1 SIAE SLC75A1 RCOR1 ENTPD1 GNLY RFX7 RNF4 ADRM1 CATSPERH SEMA4F TAOK3 ABCF3 MED13L PRKAA1 ZNF3 PJA2 ASCL2 RNF2 MAP3K1 DKC1 TEPSIN TDRD9 NAA80 ARHGAP5 TANK PUM2 RELL2 CST7 ZNF646 TM6SF1 VAPA CTC1 KIF27 PRKRIP1 PPP1CC PSIP1 C4orf50 BCL2L12 TRIM23 IMP4 SLC30A9 MRPL19 ABHD2 DICER1 DDX31 ZKSCAN5 DGKG TOR1AIP1 STMP1 DDX23 TP53I13 CCPG1 CLIC3 RBM27 TNKS2 GDPGP1 FIG4 SCAI TCFL5 BRF1 DOCK11 RAB11FIP1 ZFYVE28 MRPL4 BTG2 ACTN1 DNAJC4 VPS33B AEBP2 CROCC AARS2 C1GALT1 CLOCK UMPS ARL3 GLS B3GALT4 SNX27 CCDC125 EIF3E FBXL4 EXOC6 BAK1 AP4M1 QSER1 DBP ELK3 CD302 SEC31A CIDEB TMPO BAZ2B SGTB CAT DCUN1D1 CPNE3 NCOA7 ERC1 APAF1 CEP135 CERT1 RAD51D TLR5 COMMD10 PHTF2 LRPPRC MFSD11 IFRD2 SMNDC1 ALKBH1 DDX55 GZMM TTC39C PHF1 VPS54 CARHSP1 DHX37 ARMH1 MBNL1 ETNK1 CLIC4 NAP1L1 APMAP POLA2 CAST DIPK2A EOLA1 TRIM41 GALNT7 FXR2 SMAD2 CD46 DPP9 PIK3CB PHKG2 CHST12 PDGFC TTC22 PRKD3 EGR2 ZNF436 TUBA1A ARIH1 RTN3 PALLD SH2B1 BMP2K BAX ADAM10 CNOT6 HNRNPR ZNF25 DPP8 INAFM2 GLRX3 ACSL1 FBXO31 CCL3 APOM YTHDF3 SLC25A24 CCL3L1 ZNF385A DVL1 CIAO2B DHX16 POLD4 FOXO1 ARL6IP5 WASHC4 CMAS CREBRF NOP9 CDC73 AKAP11 TRABD TMTC2 SELENOH DPYSL2 COMMD8 LRRC8A NPEPL1 PCMTD2 PPP1R12C PANK4 ZNF124 MRPS12 DDX56 NDFIP1 CHMP3 PMPCA ZMYND19 PLCL1 MIEN1 AP3B1 SORT1 ATP11B DUS3L PHF6 VEGFB VPS16 DNAJC13 BIRC6 NHSL2 RASGRP2 YARS1 WDR26 IL1B PPHLN1 ESD EVL FOXO3 DNAJC10 STAU1 COPG1 AP1G2 CPD DHX29 CDK11A ZSWIM6 SBK1 LONP1 SASH3 ZRSR2 RAD9A TOR1AIP2 AKTIP FOXN2 TTC4 SYNJ1 SETX PAK2 TPM2 GNAI3 CCDC112 CDC50A MIS18BP1 TRIM39-RPP21 PGM2 FGL2 KRR1 RRP8 SPON2 FMC1-LUC7L2 GLUD1 RNF167 CSGALNACT2 ACAD8 FBXL5 PECAM1 ABHD5 SLK SNAP23 DTWD2 PTGES2 KBTBD11 RPP21 BLTP3B PPP2R5E ME2 MMGT1 ZC3H11A GMCL1 ZYG11B LTB4R2 VKORC1L1 MYOF
Column: 13073_2023_1222_MOESM1_ESM.xlsx-Table_S5-Table_S5_PBMC_asthma_genes

Genes (152): ARK2C MATK FYN PRSS23 ARAP2 AGPAT4 ITPRIPL1 PYHIN1 SLC4A4 JAKMIP1 SLCO4C1 APMAP NKG7 AKAP5 SNTB2 RTL6 PROM1 CCL5 C4orf50 ENPP4 SYTL3 CEP78 TTC38 AGAP1 KLRG1 ZNF831 GNLY EOMES YPEL1 KCTD10 NCALD CD300A PTPN7 RHOBTB3 FAM53B MCTP2 APOBEC3G IL18RAP CST7 APOBEC3C POFUT4 F2R TMEM181 MYBL1 SH2D1B SLA2 LLGL2 TSEN54 PTGDR ARL4C ADRB2 NCR1 HOPX SYTL2 KLRK1 RAB29 PLEKHG3 PRR5L PRF1 STK39 FCRL6 KLRF1 GZMH PTPN22 GZMB GNGT2 LPCAT1 ABCB1 TPST2 MRPL10 PRKCH PLAAT4 RAB37 ERBB2 ST8SIA6 RMDN3 FASLG NCAM1 DLG5 DLG3 CMKLR1 RUNX3 CD247 CD244 AKR1C3 NMUR1 C1orf21 RNF115 OTUD7B PDZD4 CTSW PTPN4 JAKMIP2 SYT11 CD8A GNG2 GFOD1 GAB3 IL12RB2 NPC1 MLC1 SLFN13 GPR68 USP28 CD160 ST3GAL4 CHST2 RASSF1 SH2D2A ZFYVE28 TTC22 PPIL2 STAT4 SYNE1 PPP2R5C KLRC4-KLRK1 PHLDB2 TBX21 PTCH1 SLAMF7 DTHD1 LITAF MBP KLRD1 PTGDS ADGRG5 ABHD15 CLIC3 SPON2 TGFBR3 ADGRG1 PPP1R16B IL18R1 CHST12 RAB3GAP1 GNPTAB KIF21A LGR6 IL2RB C12orf75 CACNA2D2 PDGFD FGFBP2 GFI1 GZMA NHERF1 IL12RB1 PPP2R2B S1PR5 BNC2 SAMD3 OSBPL5
Column: 13073_2023_1222_MOESM1_ESM.xlsx-Table_S6-Table_S6_NK_cell-mediated_cytotoxicity_PBMC_module_genes

Genes (477): ZNF107 LAT2 CPVL MXD3 RTN1 REEP5 ARPC5 PTTG1IP CAP1 BLVRA UQCRC1 SCML4 FBP1 ALDH1A1 TMEM150B LGALS1 ERLIN2 MTHFD2 PRCP MCEMP1 LILRB2 TNFSF12-TNFSF13 RRAGD CMTM3 OAZ2 GPX1 TKT PKM FGR ATOSB SPOCK2 NPC2 VASP GPBAR1 MS4A6A HSPA6 GLIPR1 PARL APOBEC3A RCBTB2 ASGR2 VAMP3 GNS ENO1 TGFBI RNASE6 ZNF274 PFKFB4 SPINT1 MGST2 LMO2 FCN1 CMTM7 ZBTB47 OXCT1 ARPC2 SIGLEC7 PPT1 TMEM50B P2RY13 ANKRD13A AZI2 MILR1 RAB3D RTL10 TNFSF13B BID CRISPLD2 LILRA2 HADHA DUSP3 OSCAR CDC25B HAL SUMF1 TICAM2 SLC25A38 MFSD1 SMCO4 SLC46A2 FLVCR2 CD63 MGST1 NEIL3 CFP LILRB3 TMEM219 PGD MBD2 TNFRSF10B SH3BGRL PLP2 FPR1 ATG3 CTSZ P4HA1 CD33 OS9 HLA-DPA1 ALDH1A2 LILRA5 KCTD7 DRAM1 ATM SCIMP RXRA IFI30 CRTAP ARF4 METTL9 CNPY3 FUCA1 GNAI3 WSB2 BICDL1 PECAM1 EVI2A NEU1 PGK1 RAB32 HSD17B11 NAGA UBTF CTSB TBC1D2 NIPSNAP3A ALDH3B1 TRIB2 TPI1 ITPKB TP53I3 PILRA VDR RP2 HHEX RAC1 FTL NCF4 ING5 PIP4P2 STAC3 AQP9 GALC CTNNA1 FES ADAP2 TNFSF13 RAD51D GNG10 FGL2 PTAFR HNMT PPP4R1 ANXA5 DERA SIRPB2 MNDA ZNF345 ZNF467 SEC11A ZDHHC7 SLC66A3 DNASE1L1 HEXB LY96 PADI2 FKBP1A LYZ LTO1 HLA-DRA RILPL2 NPTN CTSH CYBB PLBD1 CYFIP1 SCARB2 CD68 CHST15 CPPED1 PLEK SLC31A2 VNN2 PRR5 CDA STAB1 TLR1 EPB41L3 GPAT3 HIF1AN SCPEP1 TM6SF1 SLC25A24 CREG1 AIF1 NOD2 ALOX5 TCN2 PLEKHA1 SLC16A5 LILRA1 JRK ZMPSTE24 SLC38A1 PLEKHO1 CSTA HCK PSTPIP2 CEACAM4 CIAO2A LILRB1 GSR TFEC TPD52L2 S100A6 GBGT1 LEPROT KCTD15 CASP1 C5orf15 CALCOCO2 ALDH2 FCGRT CD14 ANXA1 CD36 SUSD1 SIGLEC5 STX10 C5orf63 BST1 COMMD9 VIM GNB4 CLEC4A PGAM1 FUCA2 PLEKHB2 TYMP H3-3A RAB24 C1orf162 JKAMP CAPZA2 CLEC2D PIK3AP1 CAPZA1 HADHB GABARAP TRAF5 GK COTL1 RALB ACSS2 CPNE2 PLIN3 KIAA0930 NLRC3 CLEC4D ITGAM S100Z CAPN2 SIDT1 STAMBPL1 TALDO1 GLB1 ATP6V0D1 NLRP12 PRKAR1A SULF2 GSTP1 DPYSL2 ACSL4 KCNE3 PYGL CYBRD1 DENND10 MEFV WLS PYCARD AP2M1 ZSCAN30 TPM3 MSRB1 WDR41 IDH1 ARHGEF10L S100A12 FIG4 SNAP23 CARD16 AP1S2 CD300LF CAPG LILRA6 FPR2 GPR162 RASGRP1 NFAM1 HLX KLHL8 CD300E RASSF4 TK2 MICU1 NDUFB5 PRDX3 TMED7-TICAM2 CYB561D1 SLC7A7 RASSF2 ATP6V0B STX3 CD5 CCPG1 CTSS SIGLEC9 GLCE TMBIM4 AGTRAP RNF135 NAIP IL10RB NCF1 TMBIM6 SPG21 SECTM1 CHMP2A PDGFC CD300LB ST3GAL6 XRCC4 RHOA RNF130 S100A8 VDAC1 CD6 LTBR CD1D LGALS9 MYCL PEA15 SFXN2 XRN2 IRF5 CST3 SYK ANXA7 TYROBP LCP1 GCA GPD2 NAAA MAPKAPK3 DNAJC25-GNG10 SMS LTA4H TNFAIP2 NADK MTMR11 NLRC4 CD86 LST1 GPATCH4 GNG5 NACC2 HK3 PSAP GDI2 PVRIG RGS2 TMEM59 STEAP4 LILRB4 FCGR2A TM9SF2 ITK LY86 BRI3 ANXA2 PVR IL18 RNF13 BTK ADPRH IFNGR2 PLB1 CPQ ATP6V1B2 DENND11 PAPSS1 HFE TASL PRRG4 ANO6 EIF4EBP1 SLC2A9 PADI4 S100A9 RAB31 RNPEP SERPINA1 GRN CTSA OAZ1 LAMTOR1 ZBED11 ITM2B SLC37A2 LYN NPL GDE1 LACTB AOAH MS4A14 SMARCD3 LGALS3 FRAT2 TBXAS1 LRRC25 TRIQK C19orf38 CARD11 PRELID1 ACTB IFNGR1 RBP7 CARD6 DYNC1LI1 GLUD1 TLR8 GLIPR2 ZNF84 S100A10 KIAA0513 CHP1 JAML S100A4 GYG1 SLC43A3 OAF ZNF875 CASP4 QPCT FBXL5 ST8SIA4 CD300C GLT1D1 FXYD6 SQOR ATP6AP2 CEBPB OFD1 FCER1G IMPA2 MAP2K1 GAPDH ANO10 CLIC1 ME2 EIF4E2 S100A11 STAG3 FKBP15 VMP1 COQ2 APLP2 ASAH1 IGSF6 NCF2 RNASE4 CD58 SHISAL2A PAK1 HSBP1 SNX10 SERPINB1
Column: 13073_2023_1222_MOESM1_ESM.xlsx-Table_S7-Table_S7_Interleukin_production_PBMC_module_genes

Genes (11): PRF1 PYHIN1 KLRF1 NKG7 KLRD1 POFUT4 S1PR5 MYBL1 LPCAT1 TBX21 NCAM1
Column: 13073_2023_1222_MOESM1_ESM.xlsx-Table_S8-Table_S8_Key_driver_analysis_results_for_the_NK_cell-mediated_cytotoxicity_PBMC_module

Genes (29): RNF130 AIF1 RAB3D METTL9 CHST15 LCP1 FBXL5 GRN MNDA PSAP CAPZA2 SERPINA1 CTSS GNS FCGRT RHOA TNFSF13 NPC2 ATP6AP2 LAT2 PKM HCK GLB1 CYBB MEFV NCF2 FGR ACSL4 NAGA
Column: 13073_2023_1222_MOESM1_ESM.xlsx-Table_S9-Table_S9_Key_driver_analysis_results_for_the_interleukin_production_PBMC_module

Genes (718): CDK2AP2 TMBIM6 ADAT1 MTCH2 RO60 ODC1 RPS6KA4 RTF1 MEST RPL39 KLHL15 TSPAN3 YOD1 TUBB2A PIGO UBE2K DIAPH2 KPNB1 LRRC26 BUD31 HEXIM1 FSD2 ANKRD54 TCTN1 BPNT1 KPNA2 EIF2B4 TDRKH MEX3C CSF1 TULP3 UCK2 TTLL5 SLC43A3 C1QBP LIN52 CYSTM1 C15orf62 TRIM4 MARVELD2 TMPO WDSUB1 WDR31 CAPN12 MTPN KLHDC2 ASPG ANKZF1 UPF2 FGL2 MTFR1L MORN4 VPS33A PCBP1 THADA FAM185A RPS21 PSME4 S100P SCCPDH ATXN2 MT1E BICDL2 CHCHD3 COL18A1 TAF13 CRNN PIGB RHOBTB1 YBX3 RAD21 SAP25 SLX4IP UBXN11 PRPF4 IPO8 LPAR1 TM2D3 CRIP1 FOXP1 PRXL2C VSIG10L TSC22D4 RAE1 SMIM13 B3GAT2 CEBPA TNF TMEM160 TBP ATP5F1B NFX1 MAP1LC3B RPS24 EIF4B WDR77 TTC5 TMEM218 CFAP61 FOXN3 ITCH MBNL3 LRATD2 COX10 RPL23 COX5A YIF1B ULK4 GM2A EBNA1BP2 ZNF287 UBQLN2 CCR7 RNF44 RPL22L1 NSA2 TBCCD1 YWHAH M6PR CAVIN2 FADS2 MED20 RASAL1 NFS1 EDN1 CUL4B PGAP4 TMEM183A TMEM65 WDR26 ANKIB1 RPN2 TERF2IP TSC22D1 DYRK3 AP4S1 FICD METTL3 RPS17 ANAPC5 SIAH2 RPS15A NCR3LG1 RNF222 STARD4 YTHDC1 CDK12 ATXN7L3B MSL1 PPP2R2A CCDC120 SMIM14 TMEM141 CCDC85B ACAT2 PIP5K1B PPM1A EIF2B1 RNF34 P4HTM L3MBTL3 MIX23 LRRTM2 ZNF787 TBKBP1 INKA2 RPL11 STOX2 KCMF1 LCMT2 SARAF DOCK9 STRN GPHRA BOK USP35 EIF2S3 ADHFE1 GALNT11 PHKG2 L3MBTL1 DHRS7B GOT1 COPG1 MAPK8 ENTPD5 TXNL4A ZNF791 PSPC1 PDE4DIP ABCB6 ODF2 SDHA APOLD1 POLR2J2 ZBTB16 FARSB ZNF474 TM7SF3 EFTUD2 ZNF346 IMPA1 CD83 CSTPP1 NAIP AP1G2 SCGB1A1 TTI2 KBTBD4 KLHL12 PCDH9 TSLIG3B ADAM12 BPHL ELMOD3 PAAF1 G3BP1 LEMD3 CCRL2 ZC3HC1 NME6 NIBAN2 TP53RK TUBG1 BBS12 PIGC RIOX1 UBALD2 MID1 SPOPL CEP85 PIGW AK8 IFT122 GPHRB N4BP3 ANKRD18A NCK2 HMBOX1 PHF7 FBXL17 ZNF548 QNG1 RBBP4 PPOX LDLR SNCG NOP16 FLT1 FBXL2 TOMM34 ZNF691 GFOD1 SPIDR CARMIL1 TMEM179B EIF3L DPH7 ATG14 TAB2 RPS29 C1orf50 INTS4 RAP1A ANXA5 ILRUN SYBU PPM1F METTL17 ZNF573 CDK19 CHIC1 KIF24 LAMC2 NSDHL PNMA1 ZNG1F RBM12 UPK3B ARSI COX7C LDHA RPL31 PDHA1 ZNF416 GALT SMYD4 HOMER3 ORAI3 RCN3 C17orf58 ZSCAN22 ZC3HAV1L ISOC1 SLC26A6 PIAS3 CFAP20 RUVBL1 MCUB RAD54L2 GDPD1 DEPDC5 EIF2B2 FMR1 GTF2A2 STAG2 C19orf33 PSMG1 CTSC IKZF2 STPG1 PZP SREK1IP1 TM9SF1 NUCKS1 EML1 RALGDS PRG4 ZNF134 DPAGT1 CPT2 ALOX15B CDC40 USP7 FKBP5 RAP2B SCNN1G PHC1 MRRF GTF2E1 CITED2 AIDA DENND6A HSD17B7 HILPDA SYNE1 ZDHHC16 ABHD14A ZNF7 RDH14 DRC11 TFAP2A PRNP MAPK3 TMEM209 USP28 ZNF597 UBE2Q1 UBE2D4 KLK13 SERINC4 TMEM164 XBP1 RELL2 WDR73 EXOSC3 SPRR2B GABARAPL2 ABCB9 SLC25A33 MKS1 LIPT2 HAGH NUP93 BECN1 FAM120B CHN2 GAB1 IRAK2 FUNDC1 TAB3 BRI3BP RPL7L1 SCD MOV10 ZNF584 NPR2 MAL FBXO11 RICTOR TFDP1 TXNDC5 KIAA2012 CSK FAM177B CAMK2N1 DIABLO GOSR2 HERPUD1 ALG2 HAUS2 FADS1 COX18 HEMK2 PPP3R1 PBX2 RPL26 GRB10 DNAAF2 CXCL3 RPL7 STT3A C14orf119 RABGGTB RGS10 RBM14 SLC25A14 STK36 POLR1B TIGD6 SPINK7 ATOSB NUP88 PRRG4 ZBTB44 AIMP2 SLC25A4 SERPINE1 TOMM20 CDKN1B SQLE FUT3 ARL2BP P4HA2 KBTBD7 DUSP18 RNASEH1 NDUFB8 SEC13 TP73 CCNF ZNF512 PPP1R8 S100A14 YWHAG ARMC9 TIMMDC1 FBXO42 PRSS23 PSMA7 SPP1 PTAR1 ELAC1 AIF1L TBCC SEC31A OVOL1 FBXL4 PSMB3 FBXO9 HAPLN3 LSS PDCD6 ZNF552 MAGOH KCTD7 EFCAB6 ACOX1 RMC1 TAMM41 QSER1 CCNY TVP23C TMEM186 RPS7 ICA1 DFFA TFB1M ELOVL5 PCGF1 RUNDC1 TPBG GOT2 TPT1 TSEN2 BBS2 HEATR3 ZNF503 DCP1B ZNF3 PATJ CFHR1 MRPL55 TUBB4B MACO1 RPP38 PDIA6 KRABD2 WRAP53 ADORA2B TIAL1 DET1 SESN3 PLIN2 DHCR7 ESYT1 USP11 RCOR1 MBD2 ZNRF2 PSMD2 CDCA7L GART ADNP TPGS2 CDC42EP1 FBXO25 MPV17 CYP51A1 CHCHD4 DNAJA3 SYF2 NEK5 ZNG1E COQ6 MAT2A SNX18 ZPR1 ALKBH1 TRIM32 CCZ1 PNPO RAB12 PTPDC1 ANKRD27 SEL1L3 HS2ST1 FN1 EMC4 MBTD1 CNOT10 MINDY2 BMP1 TXNRD3 ZDHHC20 CDYL C2orf42 UQCRH ZNF565 CISH MRPL16 FTO HSPB8 FRS2 WDPCP LMTK2 RALGPS2 CYP4B1 SLC35E3 MDFI ACAD11 ABHD6 PREP SYNCRIP CLVS1 MROH6 NAA38 ASTE1 PLAU MYCBPAP H1-4 RNF14 TPST1 SMARCAL1 EGLN3 FAM220A GALC B3GNT6 TRPT1 ZNF879 CDKAL1 COG1 FAM149A KAT2B EPC1 PABIR2 GMPPB VWA5A CLPX FBXO36 SELENOI SEC23B MAP7D1 ELP2 ADIPOR2 MAPK1IP1L ERLIN2 RHOQ RPS25 TCTN3 CBX4 DHX16 DYRK1A SRRD ZBTB25 KHDRBS3 RANBP9 SNUPN COPS2 DNHD1 LPAR5 NUP188 CAMK1 ZNF599 OSGIN1 UGDH ATPAF1 COG7 FXYD5 TMEM254 PPP3CB PTPMT1 ATRIP NSUN4 PLPBP ZNF706 C1orf216 AP4B1 SERINC3 NUFIP2 ACO1 PAN2 RPL36A FHDC1 HARBI1 FDXACB1 ABLIM3 APBB1 ATP8A1 DR1 SCAPER PPME1 RNF223 NTS MKRN3 DENND2D ANXA7 MALL DENND6B PIGM RPL41 LRCH3 DUSP28 IVL RAP2A SIMC1 ARMH1 SLC5A8 HECA NDUFC1 TBC1D8 ID3 BRWD3 TBL2 GLUD2 TOE1 SDHB FAAH TMEM35B IPO9 RPL32 RPL6 CYSRT1 OPN3 REM2 FCF1 SOCS5 S100A10 ANXA9 PIGV NVL STXBP1 BICD1 RBMX2 PDLIM4 EPC2 RDH13 TIMP2 ELP3 WDR72 GMPR RIMKLA NOP56 EPCAM CNOT6L AUNIP MED13 SERBP1 NICOL1 NFIA TASP1 PCCA TIMM10B KLHL27 RPS27 RSPH3 DCAKD WDCP CBX1 MED27 PRKCA PLPP5 TIGD1 AVL9 TSG101 PHLDB1 HACL1 ARL8A DMRT2 PIAS1 UQCC4 TVP23C-CDRT4 EIF1AX RPS3A TTI1 DARS2 SLC12A9 NAT10
Column: 13073_2023_1222_MOESM1_ESM.xlsx-Table_S10-Table_S10_Nasal_asthma_genes

Genes (22): SMAD1 RSPRY1 ITFG1 EIF2B1 STRAP PYURF ZNF791 MTO1 DPP8 RBBP7 PPCS PSMD1 PATJ DERA CPSF3 GHITM PIGY G3BP1 LONP2 MYO9A SDHD CACYBP
Column: 13073_2023_1222_MOESM1_ESM.xlsx-Table_S12-Table_S12_Key_driver_analysis_results_for_the_nasal_TCA_cycle_module

Paper: PMC10512627
